Paper: PMC9192283
Source: Rummagene, which extracts columns of genes from supplementary tables. Genes are given as human symbols even where the study used another organism, and not in the table's order.

Column: JO2022-3599832.nxml--Predicted_partner_symbol
Caption: Protein interaction prediction results showed that EGFR might be the interacting protein of SHC1 (**Table 1**)  Protein-protein interaction between SHC1 and EGFR (SHC1 interaction protein prediction)EGFRAXLIL2RGFCGR2BCSF2RBHSPA4IRS1FLT4KDRSTAT3
Genes (10): AXL, CSF2RB, EGFR, FCGR2B, FLT4, HSPA4, IL2RG, IRS1, KDR, STAT3
